Paper: PMC12711953
Source: Rummagene, which extracts columns of genes from supplementary tables. Genes are given as human symbols even where the study used another organism, and not in the table's order.

Column: 41698_2025_1177_MOESM1_ESM.pdf-2-CPNE1
Genes (37): APMAP, APOA1, APOC1, BSCL2, CDKN2A, CFDP1, CST3, CTNNB1, DDAH2, DHRS7, GAL, GLB1, GMNN, GPC3, HNRNPA2B1, IRF8, MAGEA3, MAPRE1, MDK, MEP1A, MFAP2, MIMS1, MLF1, MOSPD3, MYL9, NAMPT, PCSK1N, PON3, RAMP2, RBM4, RNMT, RTL8A, SCAND1, TCEAL9, TRABD2A, TSPAN6, UGT2A3

Column: 41698_2025_1177_MOESM1_ESM.pdf-3-IFIT2
Genes (37): ALDH1A1, ANKEF1, ARL5B, CBLL1, CCL20, CD7, CD83, CLU, CTSF, EPSTI1, FBLN1, FCGRT, GCA, GLTPD2, HTRA1, LAMB1, MAGED2, MEST, MOCS3, NQO2, POFUT1, PRCP, PRPS2, PTK7, PUS7, RBP2, RGN, RHOBTB3, RIPK2, SACK1D, SCT, STARD3NL, TMEM243, TNFAIP3, TRIM69, ZBTB10, ZNFX1

Column: 41698_2025_1177_MOESM1_ESM.pdf-4-OAS3
Genes (40): ALG8, APOA2, ARID3A, B4GAT1, BCAM, BCL11A, CIBAR1, CXCL8, ELF1, ENC1, ETV3, FILIP1L, GAMT, GATA6, GLS, GNL1, GSTA2, HERPUD2, HEXA, HMGA2, HOXB9, IFIT5, IGF2BP2, IP6K2, KDM5B, NFKBIA, PARVB, PKIG, PLIN2, PPM1K, PVR, SLC39A5, TESMIN, TGIF2, TSPAN7, TTR, XDH, ZC3HAV1, ZNF195, ZNF217

Column: 41698_2025_1177_MOESM1_ESM.pdf-5-GATM
Genes (41): AKAP11, AMOTL2, ARHGEF38, ARSL, ATRN, BRCA2, CCN1, CCN2, CYP2R1, CYP2W1, DBN1, DNASE1, FZD3, G0S2, IFTAP, KDM2A, KLHL23, LARGE2, LATS2, LGR5, MFGE8, NAA16, ODAM, PABPC1L, PANX1, PFN2, PIAS2, PIK3R1, PPP1R3B, PPP1R9A, RLIM, RSF1, SF1, SIRAL2, STX3, TBC1D4, THBS1, TMEM150A, USP22, WEE1, ZNF92

Column: 41698_2025_1177_MOESM1_ESM.pdf-6-TRIM69
Genes (30): ALG8, ARID3A, B4GAT1, CD7, CIBAR1, CXCL8, ELF1, ETV3, FILIP1L, GNL1, HERPUD2, HEXA, HOXB9, IFIT5, KDM5B, OAS3, PARVB, PLIN2, PVR, SACK1D, SCT, SLC39A5, TESMIN, TGIF2, TNFAIP3, TSPAN7, TTR, ZC3HAV1, ZNF195, ZNF217
